Paper: PMC7065847
Source: Rummagene, which extracts columns of genes from supplementary tables. Genes are given as human symbols even where the study used another organism, and not in the table's order.

Column: elife-52551-supp2.xls-Peptides-Protein; elife-52551-supp2.xls-MSstats-Protein
Caption: the interaction between transferrin (TRFE) and the transferrin receptor (TFR1) (Figure 3A, blue peptides; **Supplementary file 2**)  Mass spectrometry peptide analysis of transferrin or EsxA cell surface binding.TriCEPS-labeled transferrin or EsxA were affinity purified after binding to the surface of Caco-2 cells, and bound proteins analyzed by mass spectrometry
Genes (76): ACAA1, ACSL3, AGPS, AGR2, ANXA2, APLP2, APOD, APOE, CADM1, CALR, CALU, CD276, CD55, CD63, CDC42, CKAP4, CLIC1, CMC2, COPA, COX5A, COX5B, CYB5B, DAG1, DBNL, DCD, DHCR7, DKK1, DPP4, DSC1, DSG1, EPCAM, F11R, FLNC, FN1, FOLR1, GANAB, GRN, HM13, HYOU1, LAMA5, LAMB1, LAMP1, LBR, LMAN2, LSR, MIF, MT-CO2, MYOF, NUCB1, P4HB, PDIA6, PGAM5, PHB1, PODXL, PPIA, PPIB, PRDX4, RAB7A, RCN1, RPN1, RPN2, RRBP1, RRP12, S100A6, SCRIB, SDF2, SDHB, STT3A, STT3B, SURF4, TECR, TFRC, TPR, TYRP1, VDAC1, VDAC2
